Source: Rummagene, which extracts columns of genes from supplementary tables. Genes are given as human symbols even where the study used another organism, and not in the table's order.

Genes (664): YEATS4, MRE11, ATG7, NUF2, MSH2, LARS1, MCM5, PSMA4, DCAF13, PIN1, GET3, PEX2, AFG2A, SUCLG1, SPHK2, SLC25A3, PIGZ, BCS1L, PIGG, PUM3, IDNK, DDX23, KPNB1, PIGK, ASNSD1, TAF5, AMMECR1L, TXNL4A, URM1, ZPR1, WDR59, GSS, POLR3C, EXOSC2, YKT6, DHRS11, RANBP1, RNASEH2A, SCYL2, GDA, ACP1, PGAP3, SEC13, RGN, CZIB, NOP2, EMG1, SCYL1, DPH5, NUBP1, CDK7, NCAPG, CRNKL1, CLUH, POLH, SBDS, COX10, PIGO, ALG14, HSD17B7, PEPD, PSMC2, NUS1, DPM1, PSMA6, PRKCSH, PSMD6, NHP2, PAK1IP1, CAPN7, PSMD10, PHB2, KIFC1, SRR, PIGU, PAICS, EIF6, GTPBP8, SLC25A19, ARPC2, POLR3K, ARCN1, MYG1, ARPC3, UBA3, THNSL2, EIF2D, SLC66A2, PPP1R7, PI4KA, UQCR10, MAK16, PIGP, ELOC, METTL1, GINS4, LIPT1, NEMF, UTP15, MED7, TANGO2, WDR76, MVD, RFC2, UBE2I, MLH1, MPPE1, VPS41, PDCD6IP, SF3B3, RFK, PIGV, PSMD12, ESD, DPP3, SUPT16H, ADAT3, RRP8, DENR, FBXW7, MRTO4, RPN1, STIP1, TMF1, EEF1AKMT1, MED10, WDR26, HELLS, SRP54, PSAT1, XPA, GUK1, TIMM13, ELOF1, LTA4H, UPF1, REXO2, RFC4, WDR6, NFX1, CAD, DMAP1, GCN1, XPO1, SLC25A38, ABCF3, GTF2H1, WDR43, SLU7, ALG3, MOGS, GINS1, CTU2, PMPCA, USE1, USP10, DDX46, DCAKD, LIAS, CPSF2, SSRP1, TRMT11, MRI1, DHODH, MCM7, XPR1, CDC27, WDR24, PRPF31, SART1, DRG1, VBP1, NAT10, PCID2, EIF3A, PSMA3, RAD51, RPTOR, ELP3, GALT, HEMK1, KIF11, ELP4, ERGIC3, VCP, CCDC25, RBBP5, EMC3, PAFAH1B1, AMD1, POLA1, PES1, EXOSC10, EIF2S1, BYSL, CMPK1, CHAF1B, BOLA3, AADAT, DAD1, ABCE1, PRPF19, DLST, NSF, TAF6, ATG3, PAN3, REV3L, CAPZB, GCLC, MAN1B1, BUB1, MECR, SUCLA2, MTRFR, WRN, PRPF3, FH, LSM7, ELP1, GPN2, NSMCE1, TBL3, ROMO1, PAM16, FEN1, FBXO9, PIKFYVE, PSMD14, DHX15, HIRA, SMC6, KDSR, CDC123, PSMD4, COPA, TRAPPC1, CWH43, TSR3, GPD2, TRMT1, RPF1, YOD1, PTPA, SF1, COQ2, DDX56, PSMB3, RPS13, CYP51A1, ASCC3, PELO, NIF3L1, TBCA, GID8, DIMT1, SNRPD1, XPNPEP3, THUMPD1, WDR82, DNA2, AIFM2, TEX261, GSR, XPC, RTF1, CLINT1, NOP56, DNAJC24, PIGC, PIGW, UCKL1, STX5, FDFT1, DDX18, KAT5, ARFRP1, IGBP1, PTRH2, PIGB, PRIM2, EXOC8, ALG8, METTL14, ELP2, CTDP1, LSM2, ANKZF1, PSMD9, LCMT1, DIS3, PPME1, PPP5C, SLC39A9, ZMPSTE24, DOLK, PHB1, ING3, PMS2, CCT5, SFXN5, SMC4, VARS1, ALDH5A1, AARSD1, DDX51, SLX1B, GNL2, TRMT10A, BIN3, ADI1, RPE, SLC39A7, TIMM50, ZFAND1, IARS1, CHMP5, NAPEPLD, ACSF3, VPS72, CLPX, SLC33A1, DCAF7, AARS1, DDX24, MCM2, SIGMAR1, RER1, PRDX6, PFDN6, HSPE1, POLR2B, REV1, CDC40, GPAA1, CDC6, ACTR2, ALG1, EMC2, SF3B6, PEX10, SMARCAD1, ZMAT2, CCT4, MAEA, SC5D, CTU1, GINS2, HSPA5, PAN2, MLST8, USP14, VTI1A, BRIX1, PWP1, LEO1, PBDC1, OLA1, LSM1, LTN1, CNOT1, DHX38, LSM6, UNC50, SLC35B1, WDR45, SPCS3, PIGF, RCE1, DSCC1, CTNS, IPO9, VPS29, DUS2, CHTF18, SUGT1, SDHB, PIGS, LIPT2, NAXD, PRPF4, SCFD1, PCYT2, GLE1, ANAPC2, TIPRL, LARP6, NIP7, MRGBP, EIF2B2, ADA, DNM1L, PSMC4, DOHH, VAC14, HDHD3, POLE3, COQ7, SPTLC1, GLDC, MUS81, EXOSC9, BUD31, NOP14, CRCP, RCC1, IGHMBP2, XPO5, LIG1, ACTR6, DPH1, PFDN4, TAF13, DLAT, PEX13, AP2S1, AVL9, GTF3C3, MTHFR, CDK9, ABHD11, SKIC2, TRAPPC4, NPLOC4, ATG5, COG3, IDH3A, SIL1, POLR3A, ALG6, TMEM165, EMC1, TIMM22, POLR2H, FA2H, MAF1, TYMS, RBKS, YJU2, FNTA, HFM1, FARSB, NUDT5, SLC12A9, PSMC6, TMEM97, SDAD1, SEC61G, PITRM1, DLD, TOP3A, RANGAP1, PSMB1, POLR3F, COPB1, EXOSC4, HAAO, MSH4, RRN3, RPF2, VPS53, DHDH, MIOS, DUS3L, GOSR1, PSMD8, PIGL, PRELID1, ADH5, RNMT, UBE2M, TMED10, NUP98, GET4, PPID, PEX14, POLR2A, MED6, UGP2, PEX3, VTA1, NAA50, EXOC2, CARNMT1, GUF1, EIF3B, MTO1, SRPRA, OMA1, PSMD11, SMC5, RFC3, GNPNAT1, PRDX5, FAXDC2, MSH6, ARL1, UBE4B, ATE1, BCCIP, EXOC5, C2orf76, SKIC3, GGPS1, ARFGAP1, WDR1, AAR2, CWF19L1, ATP23, CDC23, PSMC5, VPS35, DTYMK, MOCS3, TXNDC9, ADAT2, CYC1, PSPH, DYNC1H1, CHLSN, CHEK1, ALG2, RABGGTB, UBC, IPO11, COG6, TMEM205, ALDH4A1, YARS1, WDHD1, LCMT2, TACO1, SHQ1, KTI12, EIF2B3, CRLS1, PUS7, PFN4, PDHB, ADHFE1, SGPL1, TMEM33, WDR45B, PPCS, OGG1, SELENOO, TYW3, RICTOR, RAD54L, SEC22B, EIF2B1, LETM1, NOC3L, CDC16, POLD2, PSMB4, SNX8, AGL, ANAPC11, EIF4A3, UTP23, ACAT1, PUS1, DPH2, DBR1, PSMA2, UBE2G2, XPOT, CHMP3, SACM1L, MAD2L1, SOD2, CDC7, ALG12, METAP2, PHF5A, METTL18, SF3A3, MTREX, CWC27, SLC25A1, CDC42, POLD1, ENDOG, XRCC3, UBXN7, PSMD2, POLR2E, PDCD11, PRPF6, SRM, ADCK2, MRM2, COA4, AMT, PIGT, CWC22, NCS1, DENND11, CPOX, BCKDK, TRNAU1AP, KRR1, TRMU, LDHD, SEC63, AANAT, RPL38, POLR1A, POLA2, TRMT6, UPF2, OXSM, RNF14, PEX12, TIMM44, GTF2B, ERCC4, CEBPZ, CDC45, HSD17B4, PLAA, KRABD2, TAPT1, SURF4, FIS1, HLTF, ORC2, ALG5, TCP1, MGLL, MCM4, SMC3, ORC4, NFU1, DDX31, RBM34, WDR89, PPAT, FCF1, SLC8B1, AP3D1, WDR12, DRG2, NOLC1, NCAPH, XAB2, MPV17, SLC25A26, WDR4, PSMC1, CFDP1, NSUN2, RANGRF, POLR2G, USP7, ATAD1, NIT2, HIBCH, ABHD6, RTN4IP1, MTHFS, RAB7A, NSDHL
Column: 12920_2019_554_MOESM3_ESM.xls-Supplementary_Table_S2-Unnamed_11

Paper: PMC6660958 (part 3 of 3)
